Paper: PMC4695879
Gene lists read by software from the paper's tables and supplementary files (Rummagene). Names were converted to human gene symbols, whatever the organism studied; row order is not kept.

Column: cancers-07-00879.nxml--Gene
Caption: been limited. While studies suggest different mutation rates between oropharyngeal tumors and other tumors (**Table 5**)  Mutation rates by subsite from TCGA. Subsites defined from the initial 279 patients in TCGA. Key frequently-mutated genes are highlighted. OC = oral cavity; OP = oropharynx; L = larynxHPV+TP53FAT1CDKN2APIK3CANOTCH1
Genes (6): CASP8, NOTCH1, PIK3CA, CDKN2A, TP53, FAT1

Column: cancers-07-00879.nxml--Unnamed_0
Genes (5): PIK3CA, FAT1, CDKN2A, NOTCH1, TP53
